Gene lists read by software from the paper's tables and supplementary files (Rummagene). Names were converted to human gene symbols, whatever the organism studied; row order is not kept.

Genes (11): RAD50, XRCC2, XRCC3, RAD54B, RAD51C, ATRX, RAD51B, MRE11, RAD51, RAD52, RAD51D
Column: 1471-2199-9-35.nxml--Unnamed_4
Caption: group related genes in E. histolytica genome, we surveyed the parasite Pathema database (Table **1**)  Comparison of E. histolytica, H. sapiens and S. cerevisiae RAD52 epistasis group proteinsProteinMRE11RAD50NBS1RAD51RAD51CRAD51BRAD51DXRCC2XRCC3RAD52RAD54RAD54B-

Paper: PMC2324109
